Paper: PMC7303007
Gene lists read by software from the paper's tables and supplementary files (Rummagene). Names were converted to human gene symbols, whatever the organism studied; row order is not kept.

Column: 41380_2018_Article_336.nxml--Nearest_gene
Caption: Of the total of 13 replicated loci, **2**  Nonsynonymous SNPs in LD (r2 ≥ 0.50) with the replicated gSNPsSTAB1GNL3SPCS1NEK4ITIH1ITIH3ITIH4SKIV2L
Genes (20): MATN1, RPRD2, ZCCHC14, BAG5, WHR1, CACNA1C, PSORS1C2, NEGR1, RTN1, MUC21, FHIT, SPATA31D1, ZNF804A, VPS45, AGBL4, TCF4, TSNARE1, ITIH3, PLEK2, MAT2B

Column: 41380_2018_Article_336.nxml--Gene
Caption: Of the total of 13 replicated loci, **2**  Nonsynonymous SNPs in LD (r2 ≥ 0.50) with the replicated gSNPsSTAB1GNL3SPCS1NEK4ITIH1ITIH3ITIH4SKIV2L
Genes (8): ITIH4, SPCS1, ITIH1, ITIH3, GNL3, STAB1, NEK4, SKIC2
